Paper: PMC7933950
Source: Rummagene, which extracts columns of genes from supplementary tables. Genes are given as human symbols even where the study used another organism, and not in the table's order.

Column: EMMM-13-e12651-s002.xlsx-edgeR_group2_vs_group1_4_filter-ID
Caption: host genes that were differentially expressed with and without infection (P < 0.05) (Dataset **EV1**)  Dataset EV1  Click here for additional data file
Genes (507): INSRR CADPS CDC42EP1 IL6 SEMA3G PLSCR4 SERPINE1 DNALI1 MYBPH HSD17B1 ABTB3 TTC39A TBX15 RDH5 CDH18 ZNF718 NETO2 XRCC2 CAMK2A WNT7B SUFU NKAIN1 RBM24 RIC8B TBC1D4 BSN PAX8 RAB20 GPM6B VWA3B SYDE2 FGF23 RRN3 SIRT4 GALNTL5 ZNF583 MAG ZNF626 NGFR TIGD2 SIK1 COL6A3 SLCO1C1 B3GAT2 TUFT1 ANKRD35 SCN4A DUOXA1 LRRC32 AMBP JAKMIP3 TLE6 PRR12 SLC60A2 HNF4G CD38 DKK1 KIF17 IPCEF1 KLF5 LRRC63 CISH KCNJ5 KLHL10 HBEGF BRCA1 DEF6 KLC3 FAM135A SMCO2 NPM2 ADGRG7 TNFRSF10C MYBPC2 NFATC4 NME9 SLC2A10 PRX ZNF467 TULP2 A2ML1 FGF9 FBXL4 WNT3 STARD5 NHLH1 KRT28 SIGLEC10 TNFAIP6 CCDC77 ANKZF1 TTLL6 NOTCH3 C5orf34 TLR5 FMO1 IRAG1 GPR87 PTGES CIITA CNKSR1 PLIN5 FXYD2 MYOG DISP1 KRTAP8-1 TRMT1L IL11 FXYD3 PACC1 TNFSF4 CCN2 SPATA2L SCHIP1 CD44 PEX5L GRM4 ST6GALNAC2 AICDA RND3 HIVEP2 CCL20 ZFAND5 VSIR PRAM1 C17orf114 CYP51A1 AMZ1 ZP2 CNN2 NFATC2 EPPK1 CSTL1 TRIM9 ST3GAL1 RSRP1 FNDC11 VLDLR TEX29 PLCL1 MOB3B MAPK10 KLHL32 CEP19 DRC5 SSTR2 TMEM40 KCND2 NR6A1 TET1 ULBP2 FHL2 RPAP2 IPMK PRLHR ZNF223 MEGF10 NR4A3 CLDN16 ACTA2 HIVEP1 HEXIM2 LRRC4B ATP10B DNAH10 SPDL1 NHEJ1 FRMD6 KIF27 PCDH9 SCLY MUC13 POLE2 RNF133 ZFP69B KLRC3 DUSP1 TIMP3 MEP1A USP36 DNAH17 CYP24A1 LFNG ITPKB CAMSAP3 KCNAB2 CCL2 MGARP PLXDC2 RGS6 TJP3 DNAH11 ITIH5 SAXO6 GSTA5 BCL2 MYEF2 CEP152 NEDD4L FILIP1L SYK ARAP2 PARP15 ADGRL3 P2RX1 CBLB OLIG3 SIX3 TNIP3 PPP1R13L PPEF2 LRTM2 TCEANC2 HMOX1 GDPD3 FGF14 SLC7A13 FAM186B MROH7 GUCY2D RGS17 CDK6 H1-3 FNDC7 ABCC2 PLB1 GHRL SEPTIN4 CHRM4 GYG2 POPDC2 ZIM3 SNAP91 ADM2 TNFRSF12A FAM131B SAMD4A ERBB4 TICRR APOH SNAP25 CPM FANCB TMEM278 ELAVL4 ADAMTS12 MSI1 WNT7A GIN1 SLC52A1 TRPM6 LAMA3 JAK3 KCP RAB33A PLCL2 ZNF680 ATCAY HUS1B CHRNB4 SYNC TSPAN2 VN1R1 MYO18B SRF ZBTB8A ATP1B2 EDN2 LGR6 XIRP1 PDE1A PTPRN2 ALDH1A1 ADGRB3 CCBE1 DCBLD2 MATN4 ASPA CBLN2 SLC18A1 MYLK ZNF253 PEAR1 ZC2HC1C RELB C16orf89 NPTX2 RUFY4 KCNQ1 NRN1L ASGR2 NMUR2 CASP9 CDKL1 MOK COL11A1 PXDC1 TBC1D10A SYCE3 ZC3H11D RCOR1 SLAIN1 FSTL5 HAS3 MTNAP1 TNS4 SLC26A8 DLX2 MYH7B OR14K1 ACVRL1 PITPNM2 MECOM CST8 ANKRD1 TMEM169 GIPR DKK4 CSMD2 HES4 ALS2CL TONSL ST8SIA4 HSD17B2 SLX1A CEP295NL P2RX6 CRMP1 KCNQ2 FIRRM SNTB1 SLC15A2 GPER1 CCM2L CEACAM6 ELF5 SH2D3C MTG1 PCP4 ELL WNT2 HPCAL4 DRP2 NAB2 CDH1 TNFAIP1 RAB11FIP3 RNF19A KCNK7 HVCN1 RGS4 SLC10A4 CYP2C18 PXDN ZP1 FANCD2OS MNT SOX13 SCIN CITED2 ITGA2B LIPE GINS2 CD180 LMTK1 BANP RGS3 ZSWIM3 BRCA2 CCDC148 TTPA KCNIP2 BST2 FZD3 CD34 GNRH2 LRIG3 ASIC4 CALCRL CHKB WNT6 RNF146 SCN8A GABARAPL1 FJX1 TRIM22 CCDC88C PERM1 MLPH ACAP1 AREG DCC SH3BP4 ZFP14 BCL2A1 PHACTR3 ADIRF TRHDE SLC22A15 SLC22A23 CLEC2D PDZK1 MYOZ1 VIL1 BDKRB2 SULT2B1 ADCY8 GPR37 DAPK3 PRF1 RGCC MGP VSX1 ZNF318 AHDC1 LDB3 NDRG4 EIF3CL GIP STS FOSL2 CRX NR1D2 RFX4 THBS4 WSCD2 ADRB1 PER2 SLC23A3 LMO2 TFAP2B NRSN1 SLF1 ZSWIM6 ADGRE1 RERG PTTG2 DLX4 VSIG2 SLC30A8 CPT1B NEUROG2 LRRC66 DNAJC16 PLAGL1 P2RY13 LEAP2 PLP1 DAPP1 CCDC81 RRAD CCDC85A PRUNE2 GPR146 TSPAN5 PAX5 AOAH MYH14 PTGIS MROH8 NRN1 TOX3 RAD52 THAP3 GAB1 MMS22L GNG5B GCNT2 SNAI1 SMC1B NPTX1 RPS6KA2 JARID2 ERRFI1 SLC36A2 NPAS2 COL1A1 GRIN2D TEX14 SULF1 AQP6 PYY MSANTD2 APLNR KIF5A BSCL2 HOXA3 MAP2K3 FAM220A SESN2 C19orf44 AGAP5 NEK10 C11orf91 TDRD9 ELL2 FAM120C NDNF ITGAL CT45A5 CRTAM KLK13 THBS1 CST11 OR52N4 EVA1A RIBC2

Column: EMMM-13-e12651-s002.xlsx-edgeR_group2_vs_group1_4_filter-Gene_Symbol
Caption: host genes that were differentially expressed with and without infection (P < 0.05) (Dataset **EV1**)  Dataset EV1  Click here for additional data file
Genes (507): TRIM9 BANP A2ML1 RSRP1 FAM120C TIGD2 SYDE2 SLC60A2 ZNF626 MOK MSI1 JARID2 ADGRB3 NGFR PITPNM2 COL11A1 OR52N4 BCL2 GPR37 DEF6 ACTA2 CEP295NL CD44 ITGAL SIX3 RGS3 PTPRN2 ITPKB SULF1 CDK6 RDH5 WNT6 CISH PYY GPR87 INSRR GNRH2 FIRRM NFATC4 LRTM2 DLX4 DAPK3 IRAG1 CCBE1 NKAIN1 ALS2CL MEP1A THAP3 AQP6 HVCN1 GPR146 NDRG4 SLAIN1 RNF146 PCDH9 PHACTR3 BRCA2 CHKB HSD17B1 GSTA5 MGP RAD52 IPCEF1 ULBP2 C16orf89 CT45A5 SYK KLF5 KCND2 ZIM3 MSANTD2 TUFT1 APOH STARD5 PEX5L ZP2 KIF5A RERG NME9 PRUNE2 ASIC4 SIK1 LEAP2 CSTL1 CYP24A1 FNDC11 HPCAL4 PACC1 CDC42EP1 MYOG SLC18A1 GRIN2D ADGRL3 GYG2 WNT7A KLK13 PLIN5 ZC3H11D TULP2 GIP SH2D3C OLIG3 FRMD6 HEXIM2 NRSN1 PRAM1 RIBC2 MAG KLRC3 MYEF2 ALDH1A1 TMEM40 VSX1 WNT7B SLC52A1 CASP9 ITIH5 GALNTL5 PLXDC2 PLCL1 PXDN PRLHR SLC22A15 ELL JAK3 MAPK10 MYO18B GRM4 WNT2 KIF27 CYP51A1 PCP4 MATN4 MICAL2 ELF5 PPP1R13L ZNF583 KCNQ1 ZSWIM6 PTGES DUOXA1 PTTG2 CBLB ASGR2 TTLL6 FXYD2 RGS4 NEDD4L CEP19 CD34 SLF1 MOB3B HIVEP1 RELB TFAP2B BSN ARAP2 SLC7A13 CD180 NAB2 FNDC7 PAX5 CCDC88C CPM ELAVL4 NHEJ1 PLCL2 DCBLD2 KCNAB2 GUCY2D SAXO6 RCOR1 HSD17B2 STS KLHL32 MLPH SLC36A2 TET1 PRF1 C5orf34 CCL2 LMTK1 SLC23A3 ADRB1 ATP10B SNTB1 ZNF253 C19orf44 PDE10A KLHL10 MTG1 B3GAT2 RUFY4 CITED2 MUC13 SESN2 NMUR2 CCDC148 TNFAIP6 CDH1 SCN4A MYBPH TDRD9 SNAI1 AICDA RND3 RPS6KA2 GABARAPL1 HMOX1 CYP2C18 PXDC1 TNFRSF10C XIRP1 NPM2 NHLH1 TEX29 TBC1D10A RAB20 CRX PPEF2 TLR5 POLE2 CCDC85A NDNF NOTCH3 AGAP5 CDH18 GIN1 GPER1 CCDC77 PRX ASPA KCNQ2 TONSL ZNF223 P2RX6 RRN3 GHRL DRC5 CBLN2 FAM135A NPTX1 DKK1 NR4A3 SLX1A KCP HAS3 EPPK1 FOSL2 EIF3CL TBC1D4 CAMK2A FJX1 SEMA3G COL6A3 APLNR SLC15A2 LRRC32 XRCC2 FILIP1L ANKRD1 FANCD2OS FHL2 CRTAM DNAH11 TNS4 ADCY8 MYH14 ABCC2 ABTB3 TSPAN5 CALCRL PDZK1 DLX2 SCN8A TTC39A MTNAP1 MAP2K3 TCEANC2 SLC26A8 ATCAY CHRNB4 PER2 ELL2 NEK10 RAB11FIP3 C11orf91 LRRC63 GNG5B MEGF10 ANKZF1 FGF9 SMCO2 RNF19A ADM2 ERBB4 RAB33A LAMA3 RFX4 CAMSAP3 RBM24 CDKL1 FAM131B ZNF718 CLDN16 HNF4G HBEGF TNIP3 BSCL2 CPT1B ST3GAL1 NRN1L FGF14 TRPM6 ZFP69B TOX3 TRIM22 NR6A1 DKK4 BRCA1 KRT28 DNAJC16 ADAMTS12 LGR6 TBX15 SIGLEC10 VSIG2 SYNC MMS22L SULT2B1 CIITA TRHDE SLC2A10 LMO2 LRIG3 DRP2 CSMD2 DNAH17 FAM186B SOX13 GCNT2 PDE1A DISP1 MGARP TMEM169 MNT BDKRB2 NFATC2 KCNIP2 PAX8 ADGRG7 TICRR GIPR CD38 THBS4 TMEM278 IL11 SCLY DCC RIC8B VIL1 CCM2L NR1D2 FZD3 THBS1 FANCB PRR12 ERRFI1 SH3BP4 IL6 AREG CRMP1 SIRT4 P2RY13 SLC30A8 ADGRE1 TSPAN2 OR14K1 BST2 NETO2 TIMP3 PARP15 PLAGL1 HES4 SLC22A23 COL1A1 SERPINE1 SAMD4A CST8 RGS17 CCDC81 ANKRD35 CCL20 ZC2HC1C MYH7B LRRC4B HOXA3 USP36 SPDL1 HIVEP2 AMZ1 ZBTB8A MYBPC2 TRMT1L HUS1B WNT3 CCN2 ZFAND5 LFNG VSIR KCNK7 KLC3 MECOM AMBP NPTX2 NPAS2 FSTL5 CEP152 CEACAM6 SPATA2L JAKMIP3 ST6GALNAC2 TNFRSF12A VN1R1 GINS2 PTGIS CADPS LDB3 KCNJ5 ZP1 LIPE AOAH TEX14 CNN2 WSCD2 ITGA2B TNFAIP1 TNFSF4 NEUROG2 VWA3B BCL2A1 ACVRL1 RPAP2 IPMK FXYD3 MYLK NRN1 GPM6B TJP3 PLB1 ST8SIA4 PEAR1 ADIRF SCIN GAB1 SNAP91 MROH8 DNAH10 KRTAP8-1 EVA1A ATP1B2 SMC1B GDPD3 SRF TLE6 PERM1 ZFP14 MROH7 DNALI1 CNKSR1 SLCO1C1 FBXL4 CST11 SCHIP1 ZNF680 LRRC66 ACAP1 FGF23 EDN2 SLC10A4 RGCC SNAP25 H1-3 MYOZ1 DAPP1 POPDC2 SSTR2 SUFU ZSWIM3 SYCE3 PLSCR4 CLEC2D RGS6 FAM220A VLDLR KIF17 RNF133 TTPA P2RX1 ZNF318 DUSP1 AHDC1 RRAD CHRM4 ZNF467 FMO1 PLP1

Column: EMMM-13-e12651-s002.xlsx-edgeR_group3_vs_group1_4_filter-ID
Caption: host genes that were differentially expressed with and without infection (P < 0.05) (Dataset **EV1**)  Dataset EV1  Click here for additional data file
Genes (692): RNF152 FXYD3 PIM2 FOSL2 KIF27 TTLL12 BSCL2 KBTBD7 RGCC TFEB HTR7 HSPB8 IL11 EPPIN BRPF3 PHLDA1 ZNF30 SLC1A7 APLF NGEF PCDHB4 CT55 TNS4 ZNF181 SRMS IL12RB2 CORO2B PPP1R13L S100PBP LIPE MNT HGFAC PTCD2 AKR1C3 PRRG3 FLT1 HSPA5 BBC3 CYP3A5 RABIF DGKD PKD2L1 PLCB2 HPCAL4 SAMD8 PTGS1 FLRT3 MCM3 CXXC5 TRIM2 ANKRD44 HERPUD1 GPRC5A CHTF8 CD38 CSMD3 COLEC12 VGF SLC4A4 ATP6V1B1 SULF1 APLNR RPL7 IDI1 DSC1 FMO1 SLC35A5 SLC35B3 KCNQ4 NPC1 HMOX1 NR4A1 NEDD4L NDRG1 TMEM236 POLR3H UBE2D4 GALNTL5 GDPGP1 IFIT3 CST11 XRCC3 KIAA0825 LDAH GPR87 GJB2 MT1G CAMK2B MSANTD2 AOAH ANKEF1 SPO11 EID3 ABAT PLAUR TSNAXIP1 ADAD2 CHST12 GADD45A PIM1 TUBD1 SLC9A1 SNCAIP LUZP2 RXYLT1 FZD7 CCNF MAPK6 GTF2H2C PCDH17 SLC15A2 RAG1 PMS1 TMEM51 UGDH RASAL2 SLC4A9 GINS2 RIT1 RSPH4A TAS2R4 EML5 COQ10B XBP1 CCNA1 SYK LIPF FZD10 HIVEP2 ENC1 HMGCLL1 RPP25L TFAP2B CRISPLD1 TRIB3 ZNF516 MOB3B GATA3 TRIM66 SCFD2 P2RX1 INAVA PXDC1 PCDHB15 FRMPD1 ADRB1 CRY1 SLC13A1 PLAU CSRNP3 COL11A1 HARBI1 TSPAN18 SOX9 VPS18 SUN3 NAV3 ANGEL2 AFF4 SCML1 ZNF480 GPM6B CCNP TP53INP2 NKAIN1 C3orf52 CRMP1 IL22 KCNIP2 BCL2A1 ARAP2 AGXT SIRT5 CABP1 ADAM28 BIRC3 VSIR DRAXIN RHOF NR1H3 ADTRP ALG6 JMJD1C EME1 LRIF1 TERT LRIT3 LMO2 HYAL1 PREB GLCCI1 PLA2G4C PRSS22 ARB2A MSX1 MAP3K8 POLR3B CCDC9 INSM2 NTN5 SMOX PTPRH KANK1 GRM4 RIMS1 ODAD3 C18orf63 ITIH4 TMEM31 PAFAH2 RAB40A TMEM102 NCOA5 DET1 CST8 DUSP5 CHAC1 SPHK2 PTPN1 SAXO4 TMC5 ADAM17 BEST3 LDLR KREMEN2 ARHGAP24 EIF2AK3 FAM78A ZNF556 POLA2 BACH2 MKKS SUFU AP5S1 DTX4 B3GAT2 FIRRM STX1A CDC20B FAM111B AEBP1 SGK2 FANCE HOXA6 SNAP91 AGAP5 SLC17A5 TULP2 ZNF726 ICAM5 TIMM21 ZNF33B ETV2 DNAJB9 HBP1 CTDSPL SUV39H1 SH3RF2 RAB33A ATG4C BCL7A C7 BHLHE41 MYBPH AMBP SLC18A1 MYCL PPM1J BTN2A2 ECM1 NPIPA2 LRRC17 SPOCD1 NR1D2 LOC124904411 CRYBB3 ZC2HC1C LRRC66 MIGA2 FZD5 HSPH1 ADM2 CTAG2 HMGCR MSMO1 SAT2 ADAMTS15 CXCL1 PLEKHG1 PLAC8L1 CCDC18 LYPD8 PXMP4 ENDOU ZNF782 ZSWIM4 HECA PIGV NUMBL STS MXD1 OVGP1 ORC1 MVB12B ACRBP GIPR HOXB8 PLGLB1 CTNS SDF2L1 SERPINE1 ELOVL5 HYLS1 SPRY4 GDF15 SYT8 CNR1 TNFSF18 ZBTB43 CPVL COX6B2 ID2 CCDC127 CDKN2C IL6 AURKC CHDH RAB11FIP4 SAYSD1 C1QTNF12 SPDL1 POTEE ATOH8 GNAT2 VASP EREG AGO2 ITPKC STRIP2 KLF6 EGR3 GLIS3 CLIP2 CXCL8 ADNP2 LGR6 ABCC10 IFIT2 CYB561D2 CHI3L1 ZNF547 DSCC1 SLC2A3 TNN DGKH QRICH2 ANKRD1 BHLHE40 PAX1 MLIP JAM3 SMIM24 TRIM47 TENM1 IMPG2 KNG1 APBB1IP SAMD4A NGFR PCDHB8 MID1IP1 ABTB2 B4GALNT2 SLC45A4 HSPA6 GPR19 CLDN6 HSD17B2 MAMLD1 TMCC3 OR51B5 MTHFSD PPP1R15A IPO13 CCDC89 ARTN SH2D3A RAB27B H4C16 COL8A1 UBC JUND ARHGEF39 FASTKD1 ESR1 VNN2 KDM3A SLC13A5 CACNA1B TTI1 ZSWIM6 SNED1 ADGRB3 AKAP3 NCF2 UCN2 ICAM1 FAM161B GPR75 EHD3 VAMP5 TADA2B CTTNBP2NL SLC4A10 TOX3 ALDOC GLI1 CLIP3 C4orf50 PHF13 TGM5 ATXN1 STX11 ZFHX2 AREG SMAD9 COL16A1 SDC4 IGFLR1 CLSPN DENND2C EBF2 ETS1 MTCL2 ST6GALNAC2 CENPS CCDC77 SLC15A1 FGF14 DNAI1 DZANK1 RHCE SOCS1 TPH2 WNT8B PTPRQ CDC6 ST3GAL1 TMOD1 UAP1 OIP5 SULT2A1 PEG3 NPFFR1 USH2A GPR85 STK38 SORBS2 GRIN2D CERK CACNB1 NKX2-2 CEBPB HIVEP1 PNPLA8 F13B CXorf58 CYB5R5 MAP2K3 BIRC2 MSS51 EPSTI1 TNFRSF10B LMAN2L GBP2 TRIB2 JAK3 SLC22A15 KSR1 CYP51A1 C2orf42 BRME1 FOXD4 UST PHACTR2 RGS18 DENND3 TRPC3 SLC46A1 KCNQ1 DGAT2 KRCC1 MYL11 NFKBIA SPAG9 FRMD1 HDAC4 PEX12 GLRA2 TGM1 TREM1 MMACHC PTF1A IL17RE TRMT1L H2BC26 SPEN FUT9 CCDC87 TRHDE DBP USP43 RAD51 CLMB CDKN1A RBL1 DNMBP TBC1D31 DOT1L NPR2 CTNNA2 SMCO2 PDK4 LIF PRDM9 C4orf51 TNS3 LMTK1 TAFA3 PRX TDRD9 WNT9A SCIN FGF11 NUTM2B TIGD3 PLSCR4 VIL1 TTC39A DPPA2 ARHGAP15 B3GNT5 WNT4 ASB15 GDAP1L1 IFI30 RIC8B CYP24A1 BNIP3L TNFSF9 FAM222A FHL2 CBARP TSPAN5 ELOVL3 REM2 CYP2U1 JADE2 CBLL2 KDM7A RAET1L GPR146 AHR GLIPR1 GABARAPL1 NKX3-2 OR4Q3 ARID5B DRP2 SACK1D DOK3 AP3B2 GINS1 TAF7L RGPD5 DOLPP1 NEIL3 FAM131A VSIG2 SOWAHA IPCEF1 GBP1 RTN4R INSRR SCN1B DNAJB4 COL25A1 BACH1 RAD52 SCD TRIP11 DHFR2 KLF9 FAM124A CDK18 MUC13 DDR2 ASGR1 AICDA GRIN2A ITK GCNA PAQR5 CLEC2D ERRFI1 SCN8A TNFAIP6 ARMC2 TAS2R3 DCP1B TNFRSF10A MYCT1 NOX4 CCDC42 TUBB8 PLAGL1 FAM227A KLHL24 STC2 NFKB2 PSTK GAB2 MCM10 RMDN2 ELL PHOSPHO2 RFX3 IL1B MTERF2 CCND2 CHRNA10 SPMIP2 P2RY1 ZNF485 BRINP1 SUSD2 CCL20 MYLK2 H1-5 CPLANE2 GCNT2 SUOX SIK1 PLA2G4D TMEM95 RECQL5 PTX3 LAT2 BLOC1S1 GTF2H1 BMP2 ACAP1 ZNF239 SLC26A8 BTBD19 E2F1 LONRF3 SNAI1 CDC7 GTSE1 EPHA6 PEX5L RNF170 TEKT3 OR2B6 GABRA2 LRRC43 SNPH FEN1 ZNF540 SLC25A34 PDLIM2 TIGD2 IL1RAP MAGEB6 ADM5 SLX4IP PRIMPOL RHEX WDR17 FAM43B FOXD4L4 CD70 BRCA1 TEX101 SPOCK2 ZSWIM5 RHOB MATN4 PANK1 CCNG2 SEC14L2

Column: EMMM-13-e12651-s002.xlsx-edgeR_group3_vs_group1_4_filter-Gene_Symbol
Caption: host genes that were differentially expressed with and without infection (P < 0.05) (Dataset **EV1**)  Dataset EV1  Click here for additional data file
Genes (691): PHF13 TAFA3 GPR19 TAS2R3 CCNP ADM2 APLNR APBB1IP PRX PLA2G4C CSRNP3 ATOH8 RIMS1 SMIM24 TSNAXIP1 UBE2D4 SGK2 BACH1 PHLDA1 GRIN2D BRME1 MATN4 RAET1L PCDHB4 RABIF HYLS1 EPPIN CHRNA10 CDC7 IFI30 KREMEN2 SPMIP2 ANGEL2 AHR INSM2 IDI1 CD70 BSCL2 DCP1B GPR85 GDF15 CDK18 MYL11 CDC6 HDAC4 SIK1 SPEN SMCO2 HERPUD1 LONRF3 IL22 EID3 ATP6V1B1 TSPAN18 GTF2H1 ABCC10 SPOCK2 NUMBL ICAM1 BEST3 P2RY1 TNFRSF10B SLC35A5 NGEF CHI3L1 EPSTI1 KLF6 CLMB RFX3 PTPN1 MXD1 RSPH4A CYP2U1 SLC25A34 ARHGAP15 ITK ZNF556 RBL1 MSANTD2 FGF11 IL1RAP C7 DBP SPHK2 ZNF726 ZSWIM6 SUV39H1 BCL2A1 NPFFR1 GPR75 ASGR1 SLC15A1 INAVA APLF TMEM31 PRRG3 HSPA6 TULP2 TMEM236 ANKEF1 MLIP MNT CORO2B ZNF480 GDAP1L1 KLF9 CRY1 RIT1 NPC1 FASTKD1 SLC46A1 PTX3 GRIN2A STX1A ARID5B POTEE CST11 AKR1C3 IPCEF1 TNN BCL7A TMC5 USP43 TIMM21 SLC4A9 NR1H3 COL8A1 HSPB8 CCDC77 TIGD2 UGDH GBP2 ABTB2 KNG1 DNAI1 AGO2 EBF2 FAM161B SCN1B C4orf50 RAB33A TRIB2 MYBPH MMACHC SYK TMEM102 GABRA2 CST8 FZD10 KIF27 PLA2G4D TRPC3 TOX3 PLCB2 ADRB1 ETS1 SNPH TAF7L VGF PEX12 C2orf42 MAPK6 TP53INP2 HPCAL4 TMEM51 ASB15 VAMP5 TNS4 MKKS DPPA2 LRIT3 LRRC43 PHACTR2 SIRT5 UAP1 WNT4 CAMK2B FEN1 MUC13 SERPINE1 EML5 ST3GAL1 FZD7 SLC26A8 TRIB3 GALNTL5 SUN3 VPS18 FGF14 KBTBD7 TGM1 STS PIGV PREB CXXC5 IL11 FAM222A CLSPN NEDD4L TTLL12 TNFRSF10A WNT8B PANK1 BMP2 TRHDE SLC18A1 RECQL5 JADE2 AP3B2 BACH2 SCML1 ARB2A SDF2L1 PEX5L SAMD8 COL11A1 DRP2 TTI1 NPIPA2 PMS1 TRMT1L NKX3-2 MYLK2 ARAP2 PXMP4 MAP2K3 BHLHE41 HSPA5 PSTK SULT2A1 LDAH PAFAH2 FOXD4L4 TEKT3 SNAI1 FAM78A FUT9 E2F1 PCDH17 GLIS3 SORBS2 SNED1 CCDC42 TNFSF9 DTX4 SACK1D SCFD2 GPR87 CRISPLD1 CACNA1B TMEM95 ANKRD1 BRCA1 GPR146 HSPH1 CENPS ACRBP LGR6 SOX9 RHOF FAM124A ECM1 PCDHB15 RAB27B TRIM2 ADAM28 RASAL2 BTN2A2 VSIG2 SLC17A5 GABARAPL1 LIF TRIP11 RAB40A DSCC1 UST ADTRP CACNB1 PLSCR4 ODAD3 FMO1 KSR1 CPLANE2 RNF152 KANK1 HOXB8 PLGLB1 PDLIM2 LIPE HTR7 REM2 NOX4 GATA3 ZBTB43 IL6 AURKC HECA GINS2 PLAC8L1 DGAT2 CYP3A5 IFIT2 CYB5R5 TGM5 ORC1 LMTK1 PEG3 ST6GALNAC2 ERRFI1 JMJD1C IGFLR1 CLDN6 DENND2C DGKD TMCC3 ALDOC TMOD1 PRIMPOL BBC3 PNPLA8 NR4A1 ZNF33B FANCE BTBD19 CYP51A1 DNAJB9 PLEKHG1 BHLHE40 SUOX GTSE1 DENND3 B4GALNT2 ELL CCDC18 MID1IP1 IFIT3 SMAD9 EHD3 GLIPR1 CPVL LIPF HBP1 PRSS22 BLOC1S1 ZSWIM5 CSMD3 ITPKC ID2 ARHGAP24 TNFAIP6 MCM3 STK38 RGPD5 C4orf51 STRIP2 CLIP3 AGAP5 VNN2 ZNF540 JAK3 STX11 SULF1 FIRRM RHOB COLEC12 SPRY4 LMAN2L SPDL1 DNMBP OR4Q3 RAB11FIP4 DRAXIN SUFU AICDA WNT9A GBP1 GLRA2 SUSD2 CCDC87 CLEC2D LRRC66 KLHL24 HIVEP2 TBC1D31 SDC4 RXYLT1 CCDC9 SOWAHA RTN4R ADNP2 FOSL2 C18orf63 ARHGEF39 VASP CABP1 KCNQ1 AREG PTGS1 FLT1 COQ10B MSX1 LAT2 ATXN1 LRIF1 ZNF239 TPH2 ZFHX2 MYCT1 GJB2 AGXT PCDHB8 MCM10 MAP3K8 CCNG2 ADAD2 CCND2 SPAG9 DSC1 MT1G ETV2 RHEX CBLL2 HGFAC BRPF3 PRDM9 CEBPB CD38 TENM1 CHDH HSD17B2 XRCC3 SLC9A1 SLX4IP EIF2AK3 ZNF181 TUBB8 LDLR B3GNT5 GINS1 MTERF2 TADA2B SLC45A4 EPHA6 CXCL1 GPM6B EREG PTPRQ MYCL BNIP3L DOT1L CNR1 RGS18 EME1 NKAIN1 XBP1 SNCAIP LUZP2 FAM131A GCNA MIGA2 AEBP1 SPO11 MVB12B MAGEB6 TERT RGCC KRCC1 KDM7A S100PBP TTC39A PLAGL1 CYB561D2 AP5S1 SLC13A5 GIPR SH2D3A CHAC1 GNAT2 IPO13 TNFSF18 PIM1 PLAU GRM4 BIRC2 GADD45A NEIL3 DUSP5 PDK4 CCDC127 SRMS DGKH HMGCLL1 ZNF782 OVGP1 SMOX ZNF30 KCNIP2 TFEB FOXD4 ENC1 PTPRH MTHFSD NPR2 LYPD8 SAYSD1 ZNF547 CERK MTCL2 ELOVL3 USH2A NGFR HARBI1 OIP5 PPM1J ARTN ABAT FRMD1 ZSWIM4 IL12RB2 PXDC1 TUBD1 KCNQ4 FHL2 WDR17 INSRR CRYBB3 FZD5 CTDSPL SPOCD1 MSMO1 SYT8 TIGD3 PAQR5 MAMLD1 JAM3 CXorf58 TDRD9 AKAP3 SCD PKD2L1 SLC4A4 SOCS1 BRINP1 B3GAT2 SEC14L2 RGS5 HYAL1 CT55 NR1D2 RAD52 HOXA6 FAM227A CTTNBP2NL KDM3A GAB2 SCN8A TRIM47 ADM5 P2RX1 C3orf52 PAX1 NCF2 SAXO4 TNS3 DOLPP1 IL17RE ARMC2 DZANK1 NTN5 NDRG1 NFKBIA ENDOU DNAJB4 LRRC17 SCIN VIL1 CDC20B GCNT2 SH3RF2 RMDN2 UBC TRIM66 ADGRB3 FAM43B CTNS MOB3B TEX101 H4C16 NFKB2 TREM1 ESR1 RAG1 PPP1R15A SLC22A15 EGR3 CCDC89 FXYD3 RPL7 VSIR UCN2 PPP1R13L GPRC5A F13B MSS51 AOAH CTNNA2 DHFR2 DDR2 ALG6 CXCL8 SLC4A10 PHOSPHO2 STC2 COL25A1 GTF2H2C POLA2 TAS2R4 AMBP CHST12 QRICH2 POLR3B RPP25L FLRT3 SLC1A7 CTAG2 NAV3 SAMD4A PTCD2 SLC15A2 COX6B2 CDKN1A SLC2A3 HMGCR HMOX1 ATG4C ICAM5 CYP24A1 ELOVL5 CLIP2 SAT2 H1-5 ZNF485 CBARP KIAA0825 NUTM2B TFAP2B RIC8B CCNA1 AFF4 ZC2HC1C C1QTNF12 JUND FRMPD1 CCNF LMO2 GLI1 ANKRD44 SLC13A1 NCOA5 SNAP91 RNF170 ITIH4 DET1 CHTF8 CCL20 GDPGP1 ADAM17 FAM111B RHCE PIM2 ZNF516 IL1B PTF1A POLR3H NKX2-2 HIVEP1 COL16A1 GLCCI1 OR2B6 CRMP1 DOK3 H2BC26 RAD51 PLAUR IMPG2 ADAMTS15 SLC35B3 TSPAN5 CDKN2C BIRC3 ACAP1
